Paper: PMC10614406
Source: Rummagene, which extracts columns of genes from supplementary tables. Genes are given as human symbols even where the study used another organism, and not in the table's order.

Column: 12890_2023_2703_MOESM1_ESM.docx-1-Supplemental_Table_2_List_of_variants_identified_as_drivers_of_clonal_hematopoiesis_in_the_study_cohort_1
Caption: cohort was predominantly male (66.7%) with a median age at transplant of 60 (Table **1**)  Supplementary Material 1
Genes (32): CUX1, ZRSR2, PDS5B, JAK2, DNMT3A, KMT2D, EZH2, STAG1, CBL, STAG2, PHIP, U2AF1, SETDB1, IKZF3, CREBBP, PHF6, NF1, EP300, PTPN11, BCORL1, SF3A1, GATA1, SMC3, KMT2A, SETD2, BCOR, TET2, TP53, RAD21, ETV6, EED, SF1
